Paper: PMC7963480
Gene lists read by software from the paper's tables and supplementary files (Rummagene). Names were converted to human gene symbols, whatever the organism studied; row order is not kept.

Column: elife-65508-supp4.xlsx-Seroconversion_vs_MSD-Analyte
Caption: MS proteomics, SOMAscan proteomics, and MSD data sets (Figure 1—figure supplement 1b, Supplementary files 2–**4**)  Seroconversion versus MSD cytokine profiling.Results of Spearman correlation analysis between seroconversion indices and cytokines, chemokines, and other immune factors measured by multiplex immunoassays using Meso Scale Discovery (MSD) technology. Column A indicates the MSD analyte name, column B indicates the Spearman rho value, column C indicates the p-value, and column D indicates the adjusted p-value using the Benjamini–Hochberg method
Genes (42): CCL13, CCL15, CCL17, CCL2, CCL27, CCL7, CCL8, CHI3L1, CRP, CXCL10, CXCL11, EPO, ICAM1, IFNA2, IFNB1, IFNG, IFNL1, IL10, IL13, IL15, IL17A, IL17B, IL17C, IL17D, IL17F, IL18, IL2, IL22, IL27, IL3, IL31, IL4, IL5, IL6, IL7, IL9, MIF, PIGF, TNFSF10, TPO, TSLP, VEGFD

Column: elife-65508-supp2.xlsx-Seroconversion_vs_MS_proteomics-Protein_name
Caption: and dozens of immune cell types significantly correlated with seroconversion (Figure 1—figure supplement 1b–g, **Supplementary files 2**)  Seroconversion versus mass spectrometry (MS) proteomics.Results of Spearman correlation analysis between seroconversion indices and proteins identified by MS. Column A indicates the protein name, column B indicates the SwissProt ID, column C indicates the Spearman rho value, column D indicates the p-value, and column E indicates the adjusted p-value using the Benjamini–Hochberg method
Genes (305): A1BG, A2M, AACS, ABCC2, ACTB, ACTC1, ACTG1, ACTN1, ACTR3, ADIPOQ, AFM, AGT, AHSG, ALB, ALDOA, ALDOB, AMBP, ANG, ANGPTL6, ANK1, ANXA6, APCS, APMAP, APOA1, APOA2, APOA4, APOB, APOC1, APOC2, APOC3, APOC4, APOD, APOE, APOF, APOH, APOL1, APOM, ARPC1B, ATP2A3, ATP5F1B, ATRN, AZGP1, B2M, BCHE, BLVRB, BST1, BTD, C1QA, C1QB, C1QC, C1R, C1RL, C1S, C2, C3, C4A, C4B, C4BPA, C4BPB, C5, C6, C7, C8A, C8B, C8G, C9, CA1, CALR, CAMP, CAP1, CAPZA1, CAT, CAVIN2, CD14, CD5L, CDH13, CETP, CFB, CFD, CFH, CFHR1, CFHR2, CFHR3, CFHR5, CFI, CFL1, CFP, CHN2, CLEC3B, CLIC1, CLU, CNDP1, CNN2, COL6A3, COMP, CORO1A, CORO1C, CP, CPB2, CPN1, CPN2, CRP, CST3, CTSD, DBH, DEFA1, ECM1, EFEMP1, ENPP2, ERN1, F10, F11, F12, F13A1, F13B, F2, F5, F7, F9, FBLN1, FCGBP, FCGR3B, FCN2, FCN3, FERMT3, FETUB, FGA, FGB, FGL1, FLNA, FN1, FOXN4, FTL, GAPDH, GC, GGH, GP1BA, GPI, GPLD1, GPX3, GREB1L, GSN, HABP2, HBA1, HBB, HBD, HBG1, HGFAC, HLA-A, HP, HPR, HPX, HRG, HSPA5, HSPA8, HSPG2, ICAM1, IGFALS, IGFBP2, IGFBP3, IGFBP4, IGL, IGLL1, IGLL5, INHBC, ITGA2B, ITGB3, ITIH1, ITIH2, ITIH3, ITIH4, JCHAIN, KLKB1, KNG1, KRT1, KRT10, KRT2, KRT86, KRT9, LBP, LCAT, LCN2, LCP1, LDHB, LGALS1, LGALS3BP, LILRA3, LIMS1, LOC102723407, LOC102724971, LPA, LRG1, LTF, LUM, LYZ, MAN1A1, MASP2, MBL2, MFAP4, MICU2, MINPP1, MMP2, MMRN1, MST1, MYH9, MYL12A, MYL6, NEB, OAF, ORM1, ORM2, PARN, PARVB, PCSK9, PCYOX1, PDIA3, PDLIM1, PF4, PFN1, PGLYRP2, PI16, PIGR, PIKFYVE, PKM, PLEK, PLG, PLTP, PON1, PPBP, PPIA, PRDX2, PRDX6, PRG4, PROC, PROS1, PROZ, PRSS1, PSMA5, PZP, QSOX1, RAB10, RAP1B, RBP4, RNASE1, RNASE4, RTN4, RTN4R, S100A12, S100A8, S100A9, SAA1, SAA2, SAA4, SELENOP, SELL, SELP, SERPINA1, SERPINA10, SERPINA3, SERPINA4, SERPINA5, SERPINA6, SERPINA7, SERPINC1, SERPIND1, SERPINF1, SERPINF2, SERPING1, SFTPB, SH3BGRL3, SHBG, SLC2A14, SLC35D4, SLC4A1, SPARC, SPARCL1, STOM, SYNM, TAGLN2, TF, TFRC, TGFBI, TGFBR2, THBS1, THBS4, TIMP1, TLN1, TNXB, TPI1, TPM3, TPM4, TTR, TUBA4A, TUBB, TUBB1, TYMP, VASN, VCL, VNN1, VTN, VWF, WDR1, YWHAE, YWHAZ, ZYX
